Paper: PMC8777142
Gene lists read by software from the paper's tables and supplementary files (Rummagene). Names were converted to human gene symbols, whatever the organism studied; row order is not kept.

Column: mmc3.docx-0-Gene
Caption: Supplementary data 3
Genes (73): HECTD1 CPED1 ZBED1 DNAH3 DNAAF5 MERTK INSR ZNF778 ABCA7 CAP2 GREB1 FGD4 PDPR FSIP1 NFIA MIER3 SUGCT DRC4 IGF2R PI4KA TP63 FGF12 ARHGEF1 PKD1L1 PPFIA2 CLIP2 DNAI4 COL11A1 ATP2C2 GRIN2C CNTN1 FCGBP TENM1 EDARADD PTPRS SBF1 SRPK2 PYROXD1 PARVA LUZP2 ENPEP PLEKHG1 ATRNL1 CSMD2 PCNX2 FRYL OTOA SLC28A1 SPNS2 FAT1 TMEM247 RAD52 PRDM15 DMTN PPP1R12C RPS6KA6 DNAH7 SSC5D PASD1 SNCA VWA3B ADAMTS2 PRKAG2 NCKAP5 GAS7 WDR25 CDHR2 NBPF9 PCSK5 DPEP1 GRIP2 HNF1A GET4
